Paper: PMC12212084
Source: Rummagene, which extracts columns of genes from supplementary tables. Genes are given as human symbols even where the study used another organism, and not in the table's order.

Column: Supplemental_Table_S1.xlsx-Supplemental_Table_S1-Unnamed_6
Genes (103): ACO1, AHDC1, ALCAM, ANKRD33B, B4GALT1, B4GALT5, BCL3, BCL6, BCL6B, BHLHE40, CAV1, CCDC200, CCN1, CD200, CDH5, CDKN1A, CNKSR3, COL27A1, COTL1, CPEB4, CSRNP1, DAAM1, DUSP1, DUSP5, DUSP6, E2F7, ECE1, EFNA1, EGR3, EHD1, ELOVL5, EPHA2, ERN1, ERRFI1, EVA1C, F3, FRMD4B, FTH1, GPR108, HDGF, ICAM1, ICOSLG, IER2, IER5, IFNAR1, IFNGR2, IGF2BP2, IL6, IQCN, IRAK2, IRF1, ITPRIP, JAG1, JUN, KLF10, KLF6, MAFF, MAP2K3, MBNL2, NCOA7, NFATC2, NUAK2, PARP14, PDGFB, PDLIM1, PFKFB3, PHLDA1, PIM3, PLAU, PLK2, PLK3, PPCDC, PPP1R15A, PPP1R15B, PTX3, PVR, RALB, RIN2, RIPK2, RIPOR1, RNF19B, SAMD4A, SERPINE1, SHB, SLC9A8, SQSTM1, TBC1D22B, TCIM, TGFBR2, TICAM1, TMEM217, TMEM63B, TNFRSF10B, TPM1, TRIB1, TRIB3, TRIP10, TSC22D2, TXNRD1, YPEL2, ZC3H12C, ZFP36L1, ZSWIM4

Column: Supplemental_Table_S3.docx-0-Target
Genes (7): CX3CL1, CXCR5, IFNAR1, IFNGR2, IRF1, JAK2, TYK2
